Paper: PMC12006112
Gene lists read by software from the paper's tables and supplementary files (Rummagene). Names were converted to human gene symbols, whatever the organism studied; row order is not kept.

Column: fgene-16-1556519.nxml-TABLE_2-Gene_symbol
Genes (5): CR2, LILRA6, PDCD7, TRIM68, ZSCAN20

Column: DataSheet1.xlsx-Sheet1-Brown_module
Genes (114): ABCC2, ADGRE2, AIM2, ALDH1A2, ALPL, AMN1, AP3B2, C1orf56, CACNA1E, CANT1, CAPN13, CASP5, CCDC13, CKLF, CKLF-CMTM1, CPEB3, CPNE5, CR1, CR2, CREB5, CREG2, CSNK1A1L, DDX59, DHRS12, DHRS13, DISC1, ETFBKMT, FCGR1A, FCGR2A, FCGR2B, FCRLB, FSTL4, GABRR2, GALK1, GBP6, GCNA, GK, GMPR2, HORMAD1, HPGD, HSPA6, IFITM2, IFNAR1, IL10RB, IL4R, INHBB, INSL3, IPMK, IRAK4, KCNH7, KIAA0319, KIAA0825, KLHL2, LILRA6, LPCAT3, LPCAT4, LY96, MAK, MARCHF2, MCTP2, MEF2A, MGAM2, MKNK1, NAIP, NHLH1, NLRP6, NOXRED1, NPL, NSG2, NSUN7, NUMB, PACSIN2, PIP, PLIN5, POR, R3HDM4, RBM47, RNF13, RNF146, RTN2, SCN2B, SH3GLB1, SIGLEC10, SIGLEC9, SIRPD, SLC12A9, SLC8A1, SLCO3A1, SNAP23, ST3GAL2, STAT5B, TAS2R40, TBC1D14, TBKBP1, TECPR2, TFEB, TGFA, THAP5, THOC5, TLR1, TLR10, TLR5, TLR6, TMCO6, TMEM165, TMEM167A, TPK1, TSEN34, USB1, VNN2, VPS8, YIPF1, ZMAT5, ZNF438
